Paper: PMC5910401
Gene lists read by software from the paper's tables and supplementary files (Rummagene). Names were converted to human gene symbols, whatever the organism studied; row order is not kept.

Column: 41467_2018_4006_MOESM5_ESM.xlsx-Sheet1-Supplementary_Data_2_RNA-seq_analysis_of_the_gene_expression_profile_affected_by_LINC01138_knockdown_with_two_independent_siRNAs
Caption: siRNAs for PRMT5 remarkably reduced the colony formation, proliferation and invasion abilities of the SMMC-77**2**  Supplementary Data 2
Genes (451): ABCG2, ACOT1, ACP4, ACY3, ADAMTS8, ADGRD1, ADM2, AKR7A3, ALDH1L2, ALDH4A1, ALG9, ALKBH8, ALPI, ANKRD1, ANKRD26, ANXA1, APOLD1, ARHGAP29, ARMCX2, ARRDC4, ARSJ, ART1, ART5, ASCC3, ASNS, ATF5, AXIN2, BAG1, BCL2, BDNF, BORCS6, BRCA2, BTBD8, BTG2, C4BPA, C4orf50, C5orf34, C9orf85, CACNG6, CALHM6, CAMSAP3, CARS1, CASP9, CATSPER2, CAVIN1, CBLN3, CBS, CCDC112, CCDC146, CCDC24, CCDC7, CCDC78, CCDC82, CCN1, CD22, CDH4, CDHR5, CDKN2B, CDX2, CEBPG, CELF2, CEP290, CEP83, CGA, CHAC1, CHORDC1, CHRM4, CHST13, CKMT2, CLDN1, CLEC2B, CLGN, CLIC3, CLRN3, CLU, CMKLR2, CNTRL, COL15A1, COL16A1, COL18A1, COL1A1, COL4A4, CPA4, CPLANE2, CPQ, CRLF1, CRYBB3, CST2, CWC22, CXCL2, CYP1A1, CYP1B1, CYP3A5, DAAM1, DCDC2B, DDIAS, DDIT3, DNAAF3, DNAJB5, DNAJC2, DNAJC28, DNER, DNM1, DUS4L, DUSP4, DZIP1, ECM2, EFNA1, EFR3B, EGR1, EIF4EBP2, ELFN1, ELOVL6, EMC6, ENDOD1, ENO3, ENTPD2, EPM2A, ESF1, ETAA1, ETV5, FAM131C, FAM222A, FAM89B, FBLN7, FGF2, FIBCD1, FN3K, FNDC11, FOXN4, FRA10AC1, FRMD6, FSCN2, GADD45A, GARIN1A, GCAT, GCH1, GCHFR, GCNA, GDF15, GDPD1, GIN1, GLIS1, GLP2R, GLTPD2, GNG3, GNG5B, GPR153, GPR158, GPR34, GPRASP3, GPRIN2, GPT2, GRK7, GTF2F2, GTF2IRD2, GTPBP10, GTSE1, GXYLT2, H1-2, H1-4, H3C12, H4C8, HAS2, HDAC10, HECW2, HES5, HGD, HHIPL2, HMGCS1, HNF1A, HPD, HRCT1, HSD17B1, HSF2BP, HSPA1B, IDH2, IER5L, IFI6, IFRD1, IGFBP2, IL1A, IL20RB, IL2RB, INHA, INHBE, INSIG1, INTS13, ITPR1, JAG1, JAK2, JUND, KCNG3, KCNJ14, KCNQ1, KITLG, KLF17, KLHL25, KNDC1, KRABD4, KRT17, KTN1, LIAS, LOXL1, LRRC39, LRRC49, LRRC8E, LRRCC1, LURAP1L, LYG1, LYPD3, LYPD6, LZTS1, MAFK, MAGEA3, MAGED1, MAP1B, MAPK4, MBNL2, MCAM, MEOX1, MFSD12, MGAT5B, MIX23, MKX, MPHOSPH10, MRPL47, MRPS31, MSMO1, MTCP1, MTHFD2, MTIF2, MUC12, MVD, MYEOV, MYLK3, MYO1A, MYORG, N4BP2, NANP, NBN, NBPF1, NCOA7, NEDD4, NEFM, NEMF, NFATC4, NIBAN1, NIPAL1, NKX3-2, NMD3, NOC3L, NPR1, NPTX1, NPW, NR4A1, NR4A2, NR4A3, NR5A2, NRIP1, NRP1, NRTN, NSUN6, NTN3, NUDCD1, NUPR1, ODR4, OPN1SW, OR2A7, OR51B2, OR51B5, OR51E2, P2RX1, PAK1IP1, PALM, PCK1, PCK2, PDGFA, PDK4, PDP1, PEX39, PGF, PHGDH, PHLDA1, PI3, PIBF1, PIWIL3, PKD2L1, PKDCC, PLAU, PLCD1, PLEKHN1, PLIN4, PLK2, POT1, POU2AF2, POU3F2, PPM1N, PPP1R14D, PPP1R15A, PRSS12, PRSS56, PSAT1, PSPH, PUS7L, PVR, PXYLP1, PYROXD1, QPCT, RAD9B, RBM12, RDH5, RHOB, RHOV, RND3, RNF144B, RNF146, RNF157, RNF224, RPAP3, RSL24D1, RTEL1, RUNX2, S100A14, SALL1, SAMD9, SAMD9L, SCARA3, SCARF2, SCO2, SCUBE1, SEMA4C, SENP7, SERPINE2, SGO2, SGPP2, SH2B3, SH3BP1, SHBG, SIK1, SIPA1L2, SLC23A1, SLC25A41, SLC27A6, SLC29A4, SLC35A1, SLC51A, SLC6A16, SLC7A11, SLCO2B1, SLFN5, SMIM24, SNAPC1, SNAPC5, SNED1, SNN, SPAG4, SPINK1, SPOCK1, SPRED1, SPX, SQLE, SRPK3, STC2, STKLD1, STRA6, SYCP2, SYNE3, TARS1, TAS1R3, TATDN1, TBC1D17, TBX20, TCF7, TEKTIP1, TERF1, TERT, TEX46, TFAP2E, THAP1, THAP2, THBS1, TIPARP, TIPE1, TIPE2, TLE2, TLR3, TM4SF4, TM9SF1, TMEM151A, TMEM79, TMOD1, TNFRSF13C, TNFRSF9, TNNC2, TNNT2, TOB1, TOMM20L, TP53INP2, TPSG1, TRAPPC5, TRAPPC6B, TRAPPC9, TRIM23, TRIML2, TSACC, TST, TTLL1, TUBE1, UACA, UBA7, UGCG, ULBP1, ULK2, USH1C, USP2, VGF, VMO1, VN1R1, VTN, WDHD1, WDR86, WFDC1, WFIKKN1, WNT1, WTIP, XRCC4, XRRA1, ZBED1, ZBED11, ZC3H15, ZCCHC24, ZDHHC1, ZEB1, ZMAT1, ZNF146, ZNF181, ZNF239, ZNF267, ZNF501, ZNF546, ZNF559, ZNF563, ZNF573, ZNF585A, ZNF630, ZNF674, ZNF675, ZNF770, ZNF805, ZNF837

Column: 41467_2018_4006_MOESM6_ESM.xlsx-Sheet1-Supplementary_Data_3_RNA-seq_analysis_of_the_gene_expression_profile_affected_by_PRMT5_knockdown_with_two_independent_siRNAs
Caption: Considering the effect of LINC011**3**  Supplementary Data 3
Genes (494): A2ML1, A3GALT2, A4GNT, AANAT, ABCB4, ACOT6, ACP5, ACTA1, ADAM19, ADAMTS2, ADGRF1, ADGRF4, ADGRG7, ADRA1D, ADRB1, AGAP2, ALDH3B2, ALDOB, AMBP, ANGPTL3, ANKRD1, ANKRD60, APOB, APOBEC3A, APOBEC3G, APOC1, APOL5, AREG, ARL14, ASB17, ASCL3, ASPN, ATG9B, ATOH1, ATP2B2, ATP5MF-PTCD1, ATP5MGL, ATP6V0D2, AURKC, BCL2A1, BEX1, BEX4, C10orf62, C11orf71, C19orf73, C1QA, C1QC, C1orf146, C22orf15, C6orf58, CA8, CACNA1I, CACNA2D2, CALHM1, CARD6, CASQ1, CAV3, CAVIN2, CC2D2B, CCBE1, CCDC70, CCDC74A, CCL17, CCL25, CCRL2, CD163L1, CD200, CD22, CD27, CD68, CD70, CD72, CDC42EP5, CDCP2, CDH12, CDH19, CEACAM16, CEBPE, CELA3A, CFAP100, CFAP141, CFAP161, CFAP99, CGB5, CHAT, CHCT1, CHRDL1, CHST4, CIB3, CIMIP2A, CIMIP2C, CLEC14A, CLEC3B, CNGB3, CNR2, COL24A1, COL6A5, COXFA4L2, CPA3, CPXM2, CRTAC1, CRYAA, CRYBA1, CRYGC, CSAG1, CST1, CST7, CTNNA3, CYP2C18, CYP2C19, CYP2E1, CYP2F1, CYP46A1, CYP4F11, CYP4X1, CYTL1, DAW1, DCSTAMP, DENND2A, DGKB, DHH, DIPK2B, DLEC1, DMRT1, DNAAF11, DNASE1L3, DOC2B, DPP4, DPYSL3, DSG3, DSG4, DUXA, EDNRB, ELOVL2, EMILIN3, EPHX3, EPN3, ERICH5, ERVFRD-1, ERVMER34-1, ESRP1, EYA2, F5, FABP1, FABP6, FAM131B, FAM135B, FAM171B, FAM194C, FAM209A, FAM20A, FAM217A, FAM228A, FAM3B, FAM78B, FBLL1, FCRLB, FFAR4, FGF1, FGF7, FGF8, FGFBP2, FKBP1B, FLT3LG, FMN1, FNDC5, FNDC7, FRMD7, FRZB, FSCN3, FSD2, FXYD7, GAGE1, GAGE2A, GAPDHS, GASK1B, GAST, GC, GCKR, GCM1, GGTLC1, GJD3, GNAT3, GNRH2, GOLGA8H, GOLGA8K, GOLT1A, GPHA2, GPR132, GPR18, GPR45, GPR61, GPR62, GPR84, GPRC6A, GREM1, GRHL2, GRIA2, GRM4, GSC, GSTA3, GUCA1B, GYS2, GZMA, H1-6, H1-8, H2AC18, H2BC13, H3C13, HCRTR1, HIF3A, HIGD1B, HIGD1C, HMGA2, HOXB4, HOXD12, HPSE2, HSPB3, IFFO1, IFI44, IFNA5, IGDCC4, IGFL1, IGFL2, IKZF2, IL1RAPL2, IL20RA, IL24, IL7, ILDR1, INHBA, INPP4B, INSRR, IQCF1, IQSEC3, IRS4, ISX, ITGA10, ITIH2, IZUMO1R, JCHAIN, KANK4, KCNN3, KCNS1, KCNT1, KIF5A, KISS1, KLHL1, KLK14, KLRB1, KRT37, KRT79, KRTAP20-2, KRTAP3-3, KRTAP5-10, KRTAP5-8, KRTDAP, L3MBTL4, LAD1, LAMB4, LAX1, LCE1B, LCE3E, LCN1, LCN15, LCNL1, LEMD1, LGALS7B, LHB, LIN7A, LIPE, LRRC14B, LRRC19, LRRC26, LRRC43, LRRIQ1, LRRN4CL, LSAMP, LTB4R2, LY6G6C, MAP9, MBD3L3, MC3R, MGAM, MGARP, MIA, MILR1, MLN, MMP21, MMP26, MPIG6B, MRPL30, MS4A7, MT1B, MT4, MTTP, MYBPC2, MYH15, MYH8, MYL10, MYRFL, NEBL, NEU2, NEU4, NLRP13, NME5, NODAL, NOS1, NPFFR1, NPIPB7, NPPA, NR0B2, NTSR2, NUDT11, NUGGC, NUTM1, OMP, OR10T2, OR13D1, OR13J1, OR1K1, OR1L8, OR2A12, OR2A4, OR2S2, OR4B1, OR4F15, OR51E1, OR51I1, OR52R1, OR52W1, OR56B4, OR5K1, OR6J1, OR8G5, OR9A2, OTOGL, PCDHB2, PCDHGA10, PCDHGB1, PCLO, PCP4L1, PDCD1LG2, PDE6G, PGBD3, PGPEP1L, PIWIL1, PKD1L1, PKP1, PLAC8L1, PLPPR3, PNPLA1, POU4F3, POU5F2, PPIAL4G, PPP1R27, PRAP1, PRKG2, PRMT5, PRPH2, PRSS22, PRSS3, PRSS48, PRXL2B, PSG1, PSG3, PSG6, PSG8, PTCHD4, PTCRA, PTGER2, PTPRO, PTPRQ, RAB38, RADIL, RASL11B, REC114, REG1A, RFX4, RFX6, RGS7, RHOH, RNF128, RNF17, RNF186, RNF225, RNLS, ROBO3, RPA4, RPL10L, RPS6KL1, RSPH10B2, RTL3, RTN1, RTP2, SAA1, SCN3A, SERPINB4, SERPINC1, SEZ6, SFTA2, SH2D4B, SHISAL2B, SIDT1, SLC16A2, SLC22A14, SLC22A31, SLC26A4, SLC28A3, SLC35G5, SLC39A5, SLC46A2, SLC5A4, SLC7A9, SLC9A9, SLCO1B1, SLN, SMCO3, SMIM18, SMIM2, SMIM22, SMIM9, SPACDR, SPANXN3, SPATA18, SPATA21, SPDYC, SPP1, SPTSSB, SSTR4, STEAP4, STK31, STK33, STMND1, STRC, SUCNR1, SULT1C3, SYNPO2L, TAAR1, TAMALIN, TAS2R30, TAS2R42, TAS2R8, TDRD10, TDRP, TEKT3, TEKT4, TEN1, TEX15, TEX38, TEX44, TEX46, TH, TLCD4-RWDD3, TLX2, TMC2, TMEM151B, TMEM255A, TMEM26, TMEM270, TMEM31, TMEM89, TNIK, TNIP3, TNNI3, TOMM20L, TREM2, TRPM6, TRPV1, TSTD1, TUBB4A, UBD, UGT2B4, UNC93A, VAX2, VCX, VCX3B, VPREB3, VSIG1, VSTM5, VWC2, WFDC13, WNT2, WNT6, WNT8B, XIRP1, ZC2HC1B, ZKSCAN7, ZNF474, ZNF583, ZNF660, ZNF750, ZNF85, ZNG1F
